Paper: PMC13672608
Gene lists read by software from the paper's tables and supplementary files (Rummagene). Names were converted to human gene symbols, whatever the organism studied; row order is not kept.

Column: v1.xml-Table_3-ID; Data_Sheet_1.xlsx-Operational_subset-ID
Genes (6): GDF5, ASPN, OS9, FRZB, CTDSP2, MATN3
